Source: Rummagene, which extracts columns of genes from supplementary tables. Genes are given as human symbols even where the study used another organism, and not in the table's order.

Genes (199): ABCF1, AK3, AP3S1, APP, ARL3, ATP9A, ATP9B, B3GLCT, BICD2, BLTP2, BMP1, BTF3, CAB39L, CAV2, CCDC122, CCDC80, CCT8, CEBPZ, CHAF1B, CHD1, CHMP1B, CHMP2A, CIAO1, CRYL1, CTDNEP1, CTNND1, CUL3, CWC15, CXADR, DCUN1D3, DDB1, DDX56, DLG5, DNAJC15, DONSON, DSTN, DYNLT3, EHMT1, EIF3D, EIF3E, EIF3H, EIF4E2, ELAVL1, ELF1, ELOB, ETS2, FAM168A, FAM53C, FHOD3, FNDC3A, FNDC3B, FOXP4, FRA10AC1, GART, GLIS3, GRHPR, GTF2F1, GTF2F2, GTF3A, HMGB1, HSPH1, IFT27, IL17RA, IMPA2, IPO5, JUND, KATNAL1, KLF5, KPNA3, LACC1, LASP1, LCOR, LHFPL6, LIAS, LNX2, LOC102724023, LRRFIP2, LSM14A, LTN1, MAGED1, MAP1LC3A, MAPRE1, MAPRE2, MCFD2, MEA1, MED15, MELTF, METTL4, MIPEP, MITF, MMUT, MPHOSPH8, MPPE1, MRPL32, MRPL57, MRPS6, MTCL1, MZT1, NCOA4, NDC80, NDUFV2, NMT1, NOP53, NSF, NUFIP1, NUTF2, OPTN, OSBPL1A, PAIP1, PAN3, PARP4, PBX2, PEA15, PHAX, PHF11, PI4KA, PIBF1, PIK3C3, PISD, PITPNB, PLXNB2, POLR1D, POLRMT, POMP, PPP4R3B, PRKCA, PROSER1, PSMB4, PSMB5, PSMC1, PSMG2, PSMG3, PSPC1, PSTPIP2, PTGIS, QTRT1, RAB18, RAB31, RAI14, RBM42, RNF114, RNF25, RNF7, RNMT, RPF2, RPRD2, RTCB, RWDD2B, SAP18, SCAF4, SEPHS1, SETDB2, SF3B2, SGF29, SGMS2, SIDT2, SKA1, SKA3, SLC25A15, SLC39A6, SLC5A3, SLC6A8, SPIN1, SPOP, SPRY2, SRA1, STARD13, STK11, TAF12, TBC1D4, TCF25, TGDS, THOC1, TIMM9, TIPARP, TMEM50B, TOPORS, TRIAP1, TSC22D1, TTLL12, TUBGCP3, TXN2, UBE2Z, UBE3B, UBXN1, UFM1, URB1, USP14, USP16, USPL1, VEGFA, WAC, WDR13, YES1, YTHDC1, ZFR, ZNF451, ZNHIT1, ZYX
Column: 41392_2023_1362_MOESM1_ESM.docx-1-
Caption: sections of 25 ccRCC cases and one renal oncocytoma (Table 1 and Supplementary Fig. **1a**)  Supplementary_Materials-clean version

Paper: PMC10110583
